Gene lists read by software from the paper's tables and supplementary files (Rummagene). Names were converted to human gene symbols, whatever the organism studied; row order is not kept.

Genes (8): HSPA5 B2M ADRB1 DUSP1 CCNA1 PPP1R15A SOD2 NOS2
Column: pone.0020542.s002.docx-0-1
Caption: levels. The layout and description of the genes on the array are presented in **Table S2**  Functional gene grouping of human cAMP/calcium PCR Array.(DOCX)  Click here for additional data file

Genes (8): HPRT1 EGR1 SRF AHR IL2 NPY CCND1 PPP2CA
Column: pone.0020542.s002.docx-0-2
Caption: levels. The layout and description of the genes on the array are presented in **Table S2**  Functional gene grouping of human cAMP/calcium PCR Array.(DOCX)  Click here for additional data file

Genes (8): AMD1 NR4A2 IL6 SST RPL13A PRKAR1A CDK5 EGR2
Column: pone.0020542.s002.docx-0-3
Caption: levels. The layout and description of the genes on the array are presented in **Table S2**  Functional gene grouping of human cAMP/calcium PCR Array.(DOCX)  Click here for additional data file

Genes (8): AREG GAPDH SSTR2 CDKN2B PCK2 ENO2 PRL INHBA
Column: pone.0020542.s002.docx-0-4
Caption: levels. The layout and description of the genes on the array are presented in **Table S2**  Functional gene grouping of human cAMP/calcium PCR Array.(DOCX)  Click here for additional data file

Genes (8): JUNB FGF6 STAT3 PTGS2 ATF3 CGA PCNA ACTB
Column: pone.0020542.s002.docx-0-5
Caption: levels. The layout and description of the genes on the array are presented in **Table S2**  Functional gene grouping of human cAMP/calcium PCR Array.(DOCX)  Click here for additional data file

Genes (7): PENK JUND TACR1 CHGA RB1 BCL2 FOS
Column: pone.0020542.s002.docx-0-6
Caption: levels. The layout and description of the genes on the array are presented in **Table S2**  Functional gene grouping of human cAMP/calcium PCR Array.(DOCX)  Click here for additional data file

Genes (7): PER1 TGFB3 BDNF CNN1 KCNA5 FOSB S100A12
Column: pone.0020542.s002.docx-0-7
Caption: levels. The layout and description of the genes on the array are presented in **Table S2**  Functional gene grouping of human cAMP/calcium PCR Array.(DOCX)  Click here for additional data file

Genes (7): S100A6 CREB1 BRCA1 TH PLAT GCG LDHA
Column: pone.0020542.s002.docx-0-8
Caption: levels. The layout and description of the genes on the array are presented in **Table S2**  Functional gene grouping of human cAMP/calcium PCR Array.(DOCX)  Click here for additional data file

Genes (7): CREM PLN S100G CALB1 THBS1 MAF GEM
Column: pone.0020542.s002.docx-0-9
Caption: levels. The layout and description of the genes on the array are presented in **Table S2**  Functional gene grouping of human cAMP/calcium PCR Array.(DOCX)  Click here for additional data file

Genes (7): CALB2 GIPR TNF CTF1 SCG2 MIF PMAIP1
Column: pone.0020542.s002.docx-0-10
Caption: levels. The layout and description of the genes on the array are presented in **Table S2**  Functional gene grouping of human cAMP/calcium PCR Array.(DOCX)  Click here for additional data file

Genes (7): CALM1 CCN1 POU1F1 HK2 VCL SGK1 NCAM1
Column: pone.0020542.s002.docx-0-11
Caption: levels. The layout and description of the genes on the array are presented in **Table S2**  Functional gene grouping of human cAMP/calcium PCR Array.(DOCX)  Click here for additional data file

Genes (7): VIP HSPA4 POU2AF1 CALR SLC18A1 DDIT3 NF1
Column: pone.0020542.s002.docx-0-12
Caption: levels. The layout and description of the genes on the array are presented in **Table S2**  Functional gene grouping of human cAMP/calcium PCR Array.(DOCX)  Click here for additional data file

Paper: PMC3111418
